Paper: PMC3017764
Gene lists read by software from the paper's tables and supplementary files (Rummagene). Names were converted to human gene symbols, whatever the organism studied; row order is not kept.

Column: 1471-2164-11-370-S1.XLS-List_of_all_differentially_expr-GeneID
Caption: able to migrate to other environments where they may be involved in tissue morphogenesis [3**1**]  Additional file 1List of all differentially expressed probes The values under "Polled", "Scurs" and "Horned" represent the normalized expression values for each probe/phenotype contrast. The equivalent human ENTREZ gene identities were processed as described in the methods section. Those genes tagged with an "X" indicate nonconformity to one of the criteria described in the annotation process. These annotations were manually curated to refine the total number of differentially expressed genes to 573 from the total of 733 probes. For each contrast of interest, significance is indicated by "PvH", "PvS" or "PvH". NDE stands for "not differentially expressed"  Click here for file
Genes (582): AADACL4, ABCG8, ABRA, ACE2, ACER3, ACSM1, ACTA1, ACTN2, ADAM12, ADCY5, ADD2, ADGRE2, ADGRV1, ADH6, AIF1, AKR1C3, ALAS2, ALDH1A1, ALOX12, ALX1, ANG, ANGPTL5, ANGPTL7, ANKRD1, ANXA9, APCDD1L, APLN, APOL3, AQP3, AQP4, AQP9, AREG, ARG1, ARHGEF5, ARMC2, ART3, ASAH2B, ASPN, ATP12A, ATP13A4, ATP1A2, ATP2B2, ATP6V0A4, ATP6V0D2, ATP6V1B1, ATP6V1C2, ATP6V1E2, AWAT1, BARX2, BBOX1, BCL11A, BCL11B, BDH1, BDKRB1, BEND6, BHMT, BICDL2, BLK, BNIPL, BPIFC, BRSK1, BSPH1, BTC, C1QB, C1QTNF3, CA12, CA13, CA14, CA2, CA6, CACNA2D1, CADM2, CADM3, CADPS, CALB2, CALML5, CAPN6, CASZ1, CBLC, CBR1, CCAR1, CCDC80, CCL19, CCL3, CCL4, CCL8, CCR7, CD163L1, CD1B, CD3G, CD69, CDCP1, CDH1, CEACAM19, CEL, CERCAM, CERS6, CFI, CGN, CGREF1, CHI3L1, CHRND, CHRNG, CHST11, CILP2, CKAP4, CKM, CKMT2, CLCA2, CLDN11, CLDN23, CLDN8, CLEC1A, CLEC4D, CLTB, CNTN4, COCH, COL17A1, COL1A1, COL1A2, COL23A1, COL5A1, COL5A2, COL6A6, COL7A1, COL8A1, COMP, COX6A2, CP, CRABP1, CREB5, CRLF1, CSN1S1, CSTA, CTHRC1, CTNNA3, CXCL13, CXCL2, CXCL5, CXCL8, CYP1A1, CYP27C1, CYP2C18, CYP39A1, CYP3A4, CYP4B1, CYP4X1, CYP8B1, DAPL1, DDC, DDO, DGAT2, DGAT2L6, DGKI, DHRS7C, DIO2, DIRAS3, DLK1, DLX6, DMGDH, DMKN, DMP1, DSC1, DSC3, DSG1, DSG4, DSP, DST, ECEL1, ECHDC3, ECRG4, EEF1A2, ELF5, ELFN2, ELMO3, ELMOD1, ELOVL4, EPCAM, EPDR1, EPHA1, EPYC, ESM1, ESRP1, EXPH5, F2RL1, F3, FABP4, FABP9, FAM151A, FAM168A, FAM76A, FANK1, FAR2, FAT2, FAT3, FBP1, FBP2, FCGR2B, FGF11, FGFBP1, FGG, FHOD3, FKBP7, FMO2, FMO5, FMOD, FOSL1, FOXA1, FOXG1, FOXL2, FOXQ1, FRAS1, FRZB, FUT5, GABRB3, GABRG1, GALNT5, GATA3, GATA4, GATM, GBP3, GCNT2, GDF6, GDPD2, GGT6, GJA3, GJB4, GJB5, GLB1, GLRB, GLYATL2, GPRC5A, GPX2, GPX7, GRB14, GRB7, GRHL1, GRHL3, GRIA4, GSTA1, GXYLT2, H4C9, HAL, HBA2, HBB, HBG1, HEBP2, HHATL, HHIP, HJV, HKDC1, HLA-DOB, HLA-DQA1, HLA-DQA2, HLA-DQB1, HMCN2, HMGA2, HMGCS2, HMOX1, HOOK1, HOXC9, HOXD10, HP, HRC, HS3ST3B1, HS3ST6, HSD17B13, HSD3B1, HSPB3, HYPK, IBSP, IDO1, IGF1, IGFBP1, IGFBP6, IGFL1, IGSF1, IL11RA, IL17RE, IL18RAP, IL1A, IL1R2, IL1RN, IL20RA, IL3, IL36RN, IL6, IRF6, ISL1, ITGA11, IVL, KCNA3, KCNAB1, KCNH2, KCNN4, KLHL41, KLK11, KLK5, KLK6, KLK7, KMO, KMT2C, KRT1, KRT10, KRT15, KRT17, KRT23, KRT25, KRT26, KRT27, KRT33A, KRT4, KRT40, KRT5, KRT6C, KRT82, KRT85, KRTAP1-1, KRTAP1-5, KRTAP2-1, KYNU, LAMA1, LAMC2, LARGE2, LDHD, LIPK, LIPM, LMOD2, LPGAT1, LPO, LRRC39, LRRTM4, LUM, LY6D, LYPD3, MACC1, MAEL, MAL2, MAOB, MAP1LC3C, MAP2, MARCO, MASP1, MAT1A, MB, MC1R, MCOLN3, MEFV, MEPE, MFSD2A, MISO1, MLANA, MMP12, MMP13, MMP9, MOGAT2, MRC2, MROH2B, MRPL17, MT3, MUC15, MYBPC1, MYH11, MYH2, MYH7, MYL1, MYL2, MYL3, MYL6B, MYOM2, MYOT, MYOZ2, NALF1, NCAM2, NDNF, NEB, NEFH, NEGR1, NELL1, NETO1, NEURL1B, NFATC2, NKAIN1, NMRK2, NPPB, NPTX2, NRG1, NSG2, NT5E, NTF4, NTS, NXPE1, NXPH1, OBP2B, OLFML3, OLR1, OSTN, OVOL2, OXTR, P4HA3, PADI3, PAK6, PCBP3, PCK1, PCNX2, PDCD1LG2, PDE4D, PDE6C, PDLIM3, PDZK1, PENK, PGAM2, PHEX, PI15, PIK3C2G, PITX2, PKIA, PKP1, PKP3, PLA2G2D, PLA2G7, PLCH2, PLCXD3, PLD5, PLEK2, PLOD2, PM20D2, PMEL, PMP2, PNLIPRP3, PON3, POSTN, POU6F2, PPARGC1A, PPIC, PPP1R14C, PPP2R2C, PRLR, PROC, PRR32, PRRG2, PRRG4, PRSS2, PRSS22, PSAPL1, PTGFR, PTGS2, PTN, PTPRN2, PTX3, RAB38, RAET1E, RASEF, RBP4, RCN1, RDH12, RDH16, RGR, RGS1, RHCE, RIPK4, RNF128, RNF39, ROBO2, RORA, RORC, RPGRIP1L, RPL15, RPL4, RTP3, RXFP2, S100A12, S100A2, S100A7, S100A8, SBSN, SCD, SCG2, SCUBE1, SDCBP2, SDR16C5, SEC14L4, SERPINA11, SERPINB2, SERPINB4, SERPINB5, SERPINB7, SERPINE1, SFRP2, SFRP4, SH2D1A, SH3RF2, SLC16A12, SLC1A1, SLC26A4, SLC28A3, SLC37A2, SLC44A4, SLC4A9, SLCO3A1, SLITRK1, SLITRK3, SLN, SLPI, SMCO1, SMOC1, SMPD3, SMPX, SNRPB2, SORBS1, SP5, SPIN2A, SPINK5, SPINT1, SPON1, SPP1, SPP2, SPRR2A, SPRR3, SPTBN2, SRPX, SSTR2, ST14, ST3GAL5, STEAP1, STMN2, STXBP5L, STYK1, SVOP, SYDE2, SYT15, SYT4, SYTL1, TACSTD2, TAT, TBATA, TCHH, TENM2, TEP1, TF, TFAP2C, TGFBI, TGM2, TGM3, TIMD4, TM4SF18, TMEM125, TMEM130, TMEM139, TMEM45B, TMEM59L, TMEM80, TMPRSS11B, TMPRSS13, TMPRSS4, TNC, TNFRSF10A, TNFSF10, TNFSF11, TNN, TNNC2, TNNI3K, TNNT1, TNNT2, TOX3, TRDN, TRIM10, TRPC3, TRPC4, TSPAN11, TTC12, TTC6, TTN, TYR, TYRP1, USH2A, VSIG4, WNT16, ZBTB16, ZNF280B, ZNF750, ZPBP2
